Paper: PMC11953314
Source: Rummagene, which extracts columns of genes from supplementary tables. Genes are given as human symbols even where the study used another organism, and not in the table's order.

Column: 41467_2025_58245_MOESM1_ESM.pdf-0-name
Genes (5): CARD11, RAC1, SFRP4, PMS2, EGFR

Column: 41467_2025_58245_MOESM1_ESM.pdf-3-name
Genes (17): CXCR4, XPO1, MSH2, ACVR2A, IDH1, CASP8, MSH6, ASXL2, BARD1, SF3B1, DNMT3A, TMEM127, SIX2, ACVR1, MYCN, LRP1B, CTNNA2
